Source: Rummagene, which extracts columns of genes from supplementary tables. Genes are given as human symbols even where the study used another organism, and not in the table's order.

Genes (12): ALDOB, DKK3, INHBA, IRF8, ITGB2, KCNE4, LAPTM5, MYOF, PCOLCE2, RAMP3, RUNX2, S100A4
Column: v1.xml-Table_2-Gene; v1.xml-Table_3-Gene; v1.xml-Table_4-Gene; v1.xml-Table_5-Gene; v1.xml-Table_9-Gene

Genes (8): ALDOB, DKK3, ITGB2, LAPTM5, MYOF, PCOLCE2, RAMP3, RUNX2
Column: v1.xml-Table_6-Gene

Paper: PMC13510233
